Paper: PMC6162785
Source: Rummagene, which extracts columns of genes from supplementary tables. Genes are given as human symbols even where the study used another organism, and not in the table's order.

Column: toxins-10-00360.nxml--Gene
Caption: (CFX96™, 10 µL reaction volume, BIO-RAD; Munich, Germany). The oligonucleotides used are listed in **Table 1**  Oligonucleotide primers used for real-time qPCRGAPDHSNAP25VAMP-2SV2ASytISytII
Genes (5): GAPDH, SNAP25, SV2A, SYT2, VAMP2
